Paper: PMC13657151
Source: Rummagene, which extracts columns of genes from supplementary tables. Genes are given as human symbols even where the study used another organism, and not in the table's order.

Column: mmc1.pdf-1-SDC2
Genes (10): AKNA, CNTNAP3C, DAPP1, FTO, GPAM, HSD17B13, IL18R1, NFIC, PARVB, PNPLA3

Column: mmc1.pdf-2-CDYL2
Genes (5): GCKR, PNPLA3, SUGP1, TECTB, ZNF682
